Gene lists read by software from the paper's tables and supplementary files (Rummagene). Names were converted to human gene symbols, whatever the organism studied; row order is not kept.

Genes (7): COL24A1 EEFSEC RAP2C WNT4 ADCY5 AGTR2 EBF1
Column: v1.xml-Table_2-Gene

Paper: PMC11891747
